Paper: PMC9068202
Gene lists read by software from the paper's tables and supplementary files (Rummagene). Names were converted to human gene symbols, whatever the organism studied; row order is not kept.

Column: APJCP-22-3647.nxml--Repair_Enzyme
Caption: Fold Change in the Expression of Cytokines by iAs as Evident from Band Intensities and Its Modulation by BTETNF-αIL-2IL-6IL-8IL-10IL-13IL-17aIL-22
Genes (6): ERCC1, ERCC2, OGG1, PARP1, XPA, XRCC1

Column: APJCP-22-3647.nxml--Cytokines
Caption: Fold Change in the Expression of Cytokines by iAs as Evident from Band Intensities and Its Modulation by BTETNF-αIL-2IL-6IL-8IL-10IL-13IL-17aIL-22
Genes (5): IL10, IL13, IL2, IL22, IL6
